Gene lists read by software from the paper's tables and supplementary files (Rummagene). Names were converted to human gene symbols, whatever the organism studied; row order is not kept.

Genes (15): ATP6V0E2, CD276, CD36, ELOVL6, GAS6, GJB6, LAG3, MB, MT1F, NKX2-2, RAB31, SLC16A10, SLC4A11, SMAD6, STMN3
Column: mmc3.xlsx-T0_biological_processes-Genes

Paper: PMC8784643
